Paper: PMC6707279 (part 1 of 2)
Gene lists read by software from the paper's tables and supplementary files (Rummagene). Names were converted to human gene symbols, whatever the organism studied; row order is not kept.

Column: 41598_2019_48243_MOESM5_ESM.xls-Upstream_analysis_z-score-Upstream_regulators
Caption: as glucose metabolism, nucleotide/energy homeostasis and oxidative stress response (Fig. 4c and Supplementary Table **S4**)  Table S4
Genes (518): ABCA3 ABCB6 ABCC9 ABCE1 ACOT11 ACOT8 ACOX1 ACTB ACTL6A ADORA2A ADRA1A ADRA1D AFF4 AHCTF1 AIF1 AIFM1 AIRE AK1 AKIRIN1 AKT1 ALDH1L1 ANGPT2 ANXA7 AP2M1 AP2S1 APOB APP AR ARNT ARSB ARTN ASF1A ATF3 ATF5 ATM ATOH1 ATP7B BAX BCKDK BCL2L12 BCO1 BMI1 BMP4 BNIP3L BPIFA1 BRCA1 BRD2 BTG2 BUB1B C1QL4 CACNA1C CALCOCO2 CASP3 CAV1 CBX3 CBX4 CCNA2 CCND1 CCND3 CCNE1 CCNK CCNT2 CD24 CD247 CD28 CD38 CDC20 CDC27 CDCA7L CDK12 CDK2 CDK4 CDKN1A CDKN1B CDKN2A CDO1 CDX1 CEBPA CEBPB CEP290 CFH CFTR CHD8 CHEK1 CHFR CIAPIN1 CKS1B CKS2 CLDN7 CLOCK CNBP CNOT3 COMMD1 CPA3 CREB5 CREBBP CRP CSE1L CSF2 CSF3 CTLA4 CTSH CTSO CUL4B CUX1 CYP1A1 CYP1B1 DAZL DDIT3 DESI2 DLX4 DNAAF6 DNAH5 DNM1L DOHH DRAP1 DYNC2LI1 DYRK1A DYRK1B E2F1 E2F2 E2F3 E2F4 E2F5 E2F6 E2F7 E2F8 EGLN3 EHHADH EIF2AK4 EIF4A1 EIF4E EIF4G1 ELAVL1 EP400 EPAS1 EPB41 EPC1 ERBB2 ERVW-1 ESR1 ESRRA ESRRG ETHE1 EXOC3L1 FAAH FABP7 FBXW7 FECH FGF7 FGFR2 FHIT FLI1 FLT1 FLT3 FMR1 FOLR1 FOXA2 FOXD3 FOXF1 FOXF2 FOXH1 FOXI2 FOXJ1 FOXM1 FOXO1 FOXP2 FOXP4 FUBP1 GABPB2 GCG GH1 GNG13 GNRH2 GPC1 GSK3B GSTA4 GTF2B GTF2F2 H1-6 H2AZ1 HAND2 HAS1 HCAR2 HDAC1 HERC2 HES5 HGF HIF1A HIF1AN HIF3A HIPK2 HMGCS2 HNF1A HNF4A HOXA10 HOXA9 HOXB9 HOXC9 HOXD9 HRAS HSF1 HSF2 HTR6 HTT HUWE1 HYAL1 ICAM3 IFI6 IFNAR2 IFNB1 IFRD1 IFT88 IGF1R IGF2 IGFBP7 IKBKB IKZF1 IL10 IL10RA IL13 IL15 IL2 IL2RG IL3 IL31 IL4 IL5 IL6 ING1 INSR IRF4 IRF5 IRF7 ISL1 KAT5 KCNE3 KDM4C KDM5B KDM8 KIF3B KIT KITLG KLF15 KLK4 KLK6 KMT2E KRAS LAMTOR2 LARP1 LATS2 LGALS12 LHX1 LIN28A LIPA LRRC8C LSM1 LSP1 LYL1 MAL MAP1B MAP3K10 MAP4K4 MAP7 MAPK1 MAPT MAX MB MBD2 MCL1 MCM2 MCM3 MCM4 MCM7 MCPH1 MED1 MED13 MED28 MED30 MEDAG MEF2C MET MITF MMP3 MRTFA MSX1 MTDH MTOR MTPN MYBL1 MYBL2 MYC MYCBP MYCN MYH11 MYOCD NCOA1 NCOA3 NCOA4 NDUFA13 NEDD9 NEU3 NF1 NFATC3 NFE2L1 NFE2L2 NFYA NFYB NFYC NKX2-1 NLN NLRP3 NMNAT1 NOL3 NOS1 NR1H4 NR1I2 NRAS NRF1 NTNG2 NTRK2 NUAK2 NUBPL NUP153 NUPR1 OAS1 OAZ1 OBSCN ONECUT1 OPHN1 ORC1 ORC2 ORC3 ORC4 OSM OTX2 P4HA1 P4HTM PABPN1 PARD6A PAX6 PBRM1 PDCD1 PDCD6 PDE1A PDK4 PDX1 PFKFB3 PGR PHLDA2 PIK3C3 PIN1 PINK1 PKD1 PKM PLAGL1 PLB1 PLK1 PLN PML POLG POLR2A POU4F1 PPARA PPARD PPARG PPARGC1A PPARGC1B PPP1R14B PPP2CB PPP2R2D PPP3R1 PROK2 PSEN1 PSMB5 PTEN PTGER2 PTGES PTK6 PTMS PTPN11 PYY RABL6 RAPSN RARA RASSF5 RB1 RBL1 RBL2 RBM5 RBP1 RBX1 RETSAT REXO4 RFX1 RFX2 RFX3 RHBDF1 RHCG RHEB RICTOR RIMS1 RIPK4 RNF2 ROCK2 RPL10 RRP1B RTP1 RUNX1 S100A6 SAV1 SCP2 SENP1 SENP2 SENP8 SET SFTPB SFTPC SH3GL1 SH3RF1 SHH SIM2 SIN3B SIX1 SKP1 SLC13A1 SLC27A1 SLC27A4 SLC29A1 SLC6A2 SLCO1C1 SLN SMAD7 SMARCB1 SMARCE1 SMOC2 SNED1 SNF8 SOCS2 SOCS7 SOX11 SPAG6 SPARC SPI1 SPRY4 SRF SRSF1 SRSF2 SSTR3 STAT3 STAT5A STAT5B STK11 STK3 STK4 STMN1 STOX1 STRA6 STUB1 SUV39H1 TAMALIN TASP1 TBX2 TBX5 TCF3 TCOF1 TEAD2 TFAM TFAP4 TFDP1 TFF2 TFRC TGFB1 TGM2 THRB TLX1 TNFSF13 TNRC6A TOB1 TOX3 TP53 TP63 TP73 TRAF2 TREM1 TRIB1 TRIB3 TRPC3 TRRAP TSC2 TSLP TTF1 UBE2D1 UBE2D2 UBE2D3 UBN1 UCHL3 UPF2 USP7 USP8 UXT VAMP2 VAMP3 VEGFA VHL VLDLR WNT1 WNT2 WNT6 XAF1 XBP1 YAP1 YBX2 YY1 ZAP70 ZBED1 ZBTB7A ZNF467

Column: 41598_2019_48243_MOESM3_ESM.xlsx-LUAD_PRECOG_z-score-Gene_symbol_--_human_Hugo_HGNC_Entrez_Gene_A2
Caption: while those negatively correlated with AK1 predict poor survival (Fig. 1d,e and Supplementary Table **S2**)  Table S2
Genes (739): ABAT ABCA3 ABCC2 ABCC6 ACADSB ACAT2 ACBD4 ACOXL ACTN1 ADCY9 ADGRD1 ADGRE2 ADGRF4 ADGRF5 ADGRV1 ADM AFG2A AFTPH AGFG1 AK1 AKAP12 ALAS1 ALDH2 ALOX15B AMT ANGPTL4 ANLN AP1S3 AP2M1 APCDD1L APOL1 AQP3 AQP5 ARHGAP11A ARHGDIB ARL14 ARRB1 ASAH1 ASAP1 ASAP3 ASB3 ASPM ATAD2 ATAD3C ATL3 ATP13A4 ATP8A1 AURKA AURKB AUTS2 AVEN B3GALNT1 B3GALT2 B3GNT5 B3GNT8 BAG2 BBS1 BCAM BCAR3 BEND6 BIRC5 BLM BMAL2 BPNT2 BSDC1 BTBD9 BTG2 BUB1 BUB3 C4BPA CA11 CACNA1D CACNA2D2 CACNB1 CACNB4 CADPS2 CAMK1D CAPN3 CBFA2T3 CBX7 CCDC88C CCDC90B CCNA2 CCNB1 CCNB2 CCT4 CCT5 CCT6A CD109 CD302 CD40LG CDA CDC123 CDC20 CDC25A CDC25C CDC27 CDCA2 CDCA3 CDCA4 CDCA5 CDCP1 CDH26 CDHR2 CDK1 CDK2 CDKL2 CDKN3 CEBPA CENPA CENPE CENPF CENPH CENPI CENPK CENPM CENPN CENPW CEP43 CEP55 CEP68 CFAP70 CFL1 CGNL1 CHCHD2 CHCHD3 CHEK1 CHIA CHKA CHST11 CIBAR2 CIRBP CKAP2 CKAP2L CKAP4 CKS1B CLTB CMAS CNMD CNTNAP2 COL11A1 COL12A1 COL1A2 COL4A1 COL5A2 COL5A3 COL7A1 COPS8 CPAMD8 CRTAC1 CRYM CSE1L CST3 CTF1 CTSH CUL4B CX3CL1 CYB5A CYFIP2 CYP4B1 CYSLTR1 DAPK2 DBP DCBLD2 DCLRE1B DCUN1D1 DDIT4 DDX10 DDX47 DDX52 DDX60L DENND1C DENR DEPDC1 DEPDC1B DERA DIAPH3 DKK1 DLGAP5 DMD DNAJA1 DNAJC9 DNALI1 DOK4 DPY19L4 DSE DSG3 DTL DTYMK DYNLL1 E2F7 ECHDC2 ECT2 EFHC2 EFNA1 EFNB2 EGLN1 EIF2S1 EIF3B EIF5A2 EIF6 ELAPOR1 ELOVL6 ENPP1 ENPP4 ENPP5 ENTREP1 EPB41L5 EPHB2 EPHX1 EPOR EPSTI1 EREG ERLIN1 ERO1A ESCO2 ESPL1 EXO1 EXPH5 FAAH FAM117A FAM149A FAM184A FANCI FASTKD4 FBP1 FBXO5 FBXO9 FCGBP FCGRT FCHSD2 FEN1 FGF18 FHL2 FHOD3 FKBP4 FMO3 FMO5 FNIP2 FOLR1 FOSL1 FOSL2 FOXM1 FRMD6 FRZB FSCN1 FUCA1 FUCA2 FUT4 FYCO1 G3BP1 GAL GAP43 GAPDH GART GBE1 GBP1 GCDH GCLC GDF15 GFPT2 GFRA3 GGA2 GGH GGTLC1 GINS3 GJB2 GJB3 GJB5 GLCCI1 GLRX2 GLS2 GMFB GMPS GNAI3 GNG7 GNMT GNPNAT1 GOPC GPC6 GPD1L GPN1 GPR160 GPR87 GPSM2 GPX8 GRB10 GREM1 GTPBP4 GTSE1 GUCY1A1 H2AX H2AZ1 HABP2 HACD1 HAGH HDAC2 HERPUD1 HIP1 HJURP HLA-DMA HLA-DQB2 HLF HMGA1 HMGA2 HMMR HNF1B HOPX HOXA11 HPN HPRT1 HSD17B6 HSF2BP IER5L IGF2BP3 IGFALS IL1R2 IL20RB INHA INPP5B INPP5J IPO5 IRX3 IRX5 ISCU ISG15 ITGA5 IVD JCHAIN JMJD7-PLA2G4B KANK1 KCNA3 KCNK5 KCTD3 KDM4A KIF11 KIF14 KIF18A KIF18B KIF20A KIF20B KIF23 KIF2C KIF4A KIFC1 KIT KLHL24 KLK6 KLK8 KNL1 KPNA2 KPNA4 KRT16 KRT17 KRT6A KRT6B KRT6C KSR2 KYNU LAMB1 LAMC2 LDHA LDHD LHX2 LIFR LIMCH1 LMNB1 LMNB2 LMO3 LOX LOXL2 LPIN2 LRFN4 LRIG1 LRP6 LRRC56 LYPD3 MAD2L1 MAGEH1 MAL MALL MAOA MAP4K4 MAST3 MASTL MBIP MCM10 MCM4 MCM7 MCUB MELK MELTF MESD MGRN1 MKI67 MLLT6 MND1 MPP7 MRO MRPL15 MRPS17 MTHFD1L MTIF2 MTMR2 MTUS1 MYLIP MYO1E N4BP2L1 NAPSA NCALD NCAPG NCAPG2 NCAPH NCBP1 NDC80 NEDD1 NEDD4L NEIL3 NEK2 NEMP1 NID2 NIPAL3 NISCH NKX2-1 NLRP1 NMD3 NMI NPAS2 NPC2 NR0B2 NR3C2 NRAS NSUN7 NUDT1 NUDT16L1 NUF2 NUP37 NUP50 NUP62CL NUSAP1 OAS3 ODAD4 OGT OIP5 OPHN1 OPN3 OXTR PAICS PAK2 PANX1 PARP12 PAWR PBK PBXIP1 PCDH20 PCDH7 PDK2 PDLIM5 PDLIM7 PDZD8 PER3 PERP PFKP PFN2 PGAP3 PGM2 PGS1 PHYHD1 PI3 PIGR PIK3IP1 PIMREG PKIB PKP2 PLA2G12B PLA2G4F PLAUR PLEK2 PLEKHB1 PLEKHG2 PLIN3 PLK1 PLK4 PLOD2 PLPPR1 PLSCR1 PNP PNPLA7 POGLUT2 POLA2 POLE2 POLQ POSTN POU6F1 PPFIBP1 PPFIBP2 PPIF PPP1R13B PPP1R9A PRC1 PRDM2 PRIM1 PRTFDC1 PSMB7 PSMD11 PSMD2 PSRC1 PTGR1 PTPRE PTTG1 PVR PWP1 PYGL RAB10 RAB11FIP3 RAB17 RAB23 RACGAP1 RAD23B RAD51AP1 RALA RALGPS1 RAN RANBP1 RANGAP1 RAP1GAP RARA RBPMS RCCD1 RECQL REV1 RGL3 RGN RGS20 RHOBTB2 RHOC RHOV RIGI RIPOR2 RND3 ROGDI RPRD1B RPS6KA1 RPS6KA2 RPS6KA3 RPS6KA5 RRM2 RRM2B RSBN1L RUFY3 RUVBL1 S100A10 S100A12 S100A16 SACK1A SACK1D SALL2 SAMD9 SARAF SARM1 SCGB3A1 SCNN1B SCUBE2 SEC61G SELENBP1 SELENOW SEMA3C SEMA4A SENP7 SERPINB5 SFTPB SFXN1 SGF29 SGO2 SGSM1 SH2B1 SHCBP1 SHE SHOX2 SIGIRR SKA1 SKA3 SKAP2 SLAIN1 SLBP SLC16A1 SLC16A11 SLC16A3 SLC1A7 SLC20A1 SLC22A17 SLC25A23 SLC25A29 SLC25A42 SLC27A1 SLC2A1 SLC34A2 SLC47A1 SLC4A4 SLCO1B3 SLCO4A1 SMC2 SMOX SNRPA1 SNRPF SNX30 SNX7 SOD2 SORL1 SPAG5 SPANXA2 SPC25 SPHK1 SPOCK1 SPOP SPRR1B SQOR SRP72 SSBP1 SSR4 ST3GAL5 ST6GALNAC4 STC1 STC2 STK24 STK33 STK38L STRAP STXBP1 SUOX SYNCRIP TACC3 TAP1 TAP2 TAPT1 TBCA TBCD TCP1 TDRD10 TEAD4 TENT5C TERF2IP TESMIN TEX10 TFAM TFAP2A TFDP1 TGFBI TICAM2 TK1 TLE2 TMC5 TMEM125 TMEM158 TMEM163 TMEM170B TMEM63A TMPO TMPRSS2 TMSB10 TMT1A TMX1 TNIK TNS4 TOMM34 TOX3 TP53I3 TP53INP1 TPI1 TPX2 TRIM2 TRIM29 TRIM59 TRIP13 TROAP TSPOAP1 TSPYL2 TSR1 TTC31 TTK TTLL12 TUBA1B TUBA1C TUBA4A TUBB3 TWIST1 TXNDC11 TYMS TYRP1 UBA6 UBE2C UBE2R2 UBE2V2 UBTD1 UCK2 UNC13B UNG USP27X USP4 USP44 VANGL1 VCAN VCL VDAC2 VEGFC VIPR1 VNN1 VPS11 VTA1 WASF1 WDHD1 WDR43 WDSUB1 WDTC1 XBP1 XPNPEP1 YARS2 YKT6 YPEL1 YPEL5 YWHAE YWHAZ ZBTB4 ZBTB48 ZMYND12 ZNF136 ZNF14 ZNF185 ZNF266 ZNF44 ZNF506 ZNF540 ZNF563 ZNF652 ZNF682 ZSCAN30 ZSWIM5 ZWILCH ZWINT

Column: 41598_2019_48243_MOESM3_ESM.xlsx-LUAD_AK1_PRECOG_meta_Z-scores-Symbol
Caption: while those negatively correlated with AK1 predict poor survival (Fig. 1d,e and Supplementary Table **S2**)  Table S2
Genes (353): ABCA3 ABCC6 ABHD14A ACADS ACADSB ACBD4 ACOXL ACTN1 ADAM10 ADGRD1 ADGRF5 ADHFE1 ADNP AGPS ALDH2 ALKAL2 ALOX15B ANKRD29 AQP4 ARHGAP11A ARHGEF2 ASAP1 ASPM ATAD3C ATP13A3 ATP5IF1 AVL9 B3GNT8 BARD1 BLM BRCA1 BRCA2 BRIP1 BTBD9 BTG2 BUB1 BUB1B CACNA2D2 CALU CAMLG CAPN3 CAT CCNA2 CCND3 CD302 CD74 CDC25A CDC27 CDC45 CDC6 CDCA2 CDCA5 CDCA8 CDK2 CDKL2 CEACAM8 CEBPA CENPA CENPE CENPF CENPI CEP55 CERS6 CGNL1 CHAF1A CHEK1 CHIA CIRBP CKAP2L CKAP4 CKAP5 CPA3 CPB2 CRY2 CSTF2 CTNNBIP1 CTSH CUL4B CYB5A CYP4B1 DAPK2 DBP DCAF17 DCAF8 DELE1 DENR DEPDC1 DHRS3 DHRS7B DLC1 DLGAP5 DNAJB11 DNAJC10 DNAJC13 DNAJC4 DOK4 DRAM1 DTL E2F8 ECHDC2 ECT2 EFCC1 EFTUD2 ENG ENTPD7 EPHX1 EPHX2 ERCC6L ESCO2 ESPL1 EXO1 EZH2 FAAH FAM184A FANCI FBP1 FBXO45 FBXO5 FBXW4 FCGRT FEN1 FOLR1 FOXA2 FOXM1 FXYD1 GCN1 GGTLC1 GGTLC2 GLS2 GMPS GNMT GPD1L GPR160 GPX4 GSAP GSK3B GSTT1 GTF3C3 GTSE1 HAGH HELLS HJURP HLA-DMA HLA-DPB1 HLF HNF1B HNMT HOPX HOXD1 HSD17B4 HSD17B6 ICAM5 IFT57 IL11RA INPP5K IRX3 ISCU IVD KCTD3 KIF11 KIF14 KIF15 KIF18B KIF20B KIF23 KIF2A KIF2C KIF4A KIFC1 KLF15 KLHDC1 KLHDC2 KNL1 KNTC1 KPNA2 LETMD1 LMF1 LMNB1 LMNB2 LMO3 LRRK2 LTC4S MALL MAOA MAPK10 MAPK6 MARCKS MASTL MBIP MCM10 MCM2 MCM4 MCM6 MED11 MELK MFN1 MGLL MID1IP1 MKI67 MPC1 MSH6 MTARC2 NAPA NAPSA NCAPD3 NCAPG NCAPG2 NCAPH NCBP1 NDC80 NEDD1 NEK2 NICN1 NINJ2 NKX2-1 NME3 NOD1 NOP53 NOSTRIN NPC2 NRBP1 NUDT16L1 NUP205 NUP62 NUSAP1 OMA1 OPA1 PAK2 PATL1 PAWR PEBP1 PEBP4 PGM3 PHACTR1 PHYHD1 PHYKPL PLA2G10 PLA2G12B PLA2G1B PLA2G4F PLK1 PLK4 PLLP PMM1 POLQ POLR2C PPP2R5A PRC1 PRKDC PSMD11 R3HDM1 RAB17 RACGAP1 RAD51 RAD51AP1 RAD54L RAP1GAP RBM28 RBPMS RCAN2 RECQL REEP5 RFTN1 RHOBTB2 RIF1 RILP RNASE1 ROGDI RPL3 RPLP2 RPRD1B RPS6KA1 RRM1 RRM2 SACK1D SAMD8 SAT2 SCGB3A1 SCGB3A2 SCTR SELENBP1 SELENOW SFTPB SFTPC SFTPD SGF29 SGO2 SHCBP1 SHROOM4 SIRT3 SKA1 SKA3 SKIL SLC25A38 SLC26A9 SLC27A3 SMARCD3 SMC6 SNX25 SNX30 SOD3 SPAG5 SSRP1 ST3GAL5 ST6GALNAC4 STAG1 STIL STXBP1 SUOX SUSD2 SYF2 SYNC SYNJ2 TAPT1 TARS1 TEF TET3 TIMELESS TLK1 TMEM125 TMEM163 TMEM41B TMEM91 TNFSF12 TNS2 TOP2A TOPBP1 TPX2 TRIP12 TRIP13 TSPAN4 TTK UBA6 UBTD1 UCK2 UHRF1 UNC13B USP14 VAMP2 VANGL1 VRK2 WDHD1 YPEL5 YWHAG ZBTB4 ZDHHC16 ZMYND12 ZNF385B ZNF563 ZSWIM7 ZW10 ZWILCH ZWINT

Column: 41598_2019_48243_MOESM3_ESM.xlsx-LUAD_AK1_PRECOG_TCGA_z-score-Symbol
Caption: while those negatively correlated with AK1 predict poor survival (Fig. 1d,e and Supplementary Table **S2**)  Table S2
Genes (264): ABCA3 ABCC6 ACADSB ACBD4 ACOXL ACTN1 ADGRD1 ADGRF5 AGPAT2 AK2 ALAD ALDH2 ALOX15B APLP2 ARHGAP11A ARHGAP11B ARRDC3 ASAP1 ASPM ATAD3C B3GNT8 BDH2 BICD1 BLM BTBD9 BTG2 BUB1 CACNA2D2 CAPN12 CAPN3 CCDC159 CCNA2 CD302 CD63 CDC25A CDC27 CDCA2 CDCA5 CDK2 CDKL2 CEBPA CENPA CENPE CENPF CENPI CENPO CEP135 CEP55 CGNL1 CHADL CHEK1 CHIA CIP2A CIRBP CISH CKAP2L CKAP4 CLSPN CPT2 CRB3 CTSH CUL4B CYB5A CYP4B1 DAPK2 DBP DENR DEPDC1 DHX37 DLGAP5 DOK4 DSCC1 DTL ECHDC2 ECT2 EHBP1 EPHX1 ESCO2 ESPL1 ESYT3 EXO1 FAAH FAM184A FANCB FANCI FBP1 FBXO5 FCGRT FEN1 FOLR1 FOXM1 GALNT11 GANC GGT6 GGTLC1 GHDC GLOD5 GLS2 GMPS GNMT GPD1L GPR108 GPR160 GPRC5C GTSE1 HAGH HASPIN HJURP HLA-DMA HLF HNF1B HNRNPR HOPX HSD17B11 HSD17B6 INCENP IRX3 ISCU IVD KCTD3 KIF11 KIF14 KIF18B KIF20B KIF23 KIF2C KIF4A KIF4B KIFC1 KLHDC8B KLHDC9 KNL1 KPNA2 KRT27 LBR LMNB1 LMNB2 LMO3 LRP2BP LTA4H MALL MAOA MASTL MBIP MCM10 MCM4 MEGF9 MELK MKI67 MMS22L MOAP1 MTBP MYBPHL NAA25 NAPSA NCAPD2 NCAPG NCAPG2 NCAPH NCBP1 NDC80 NEDD1 NEK2 NKX2-1 NPC2 NUDT16L1 NUSAP1 PAK2 PARM1 PAWR PHYHD1 PIK3CA PIP5KL1 PLA2G12B PLA2G4F PLD3 PLK1 PLK4 POLQ PPT2 PRC1 PRR11 PRR15L PSMD11 PUS10 PXMP4 RAB17 RAB25 RAB35 RACGAP1 RAD51AP1 RAD54B RAP1GAP RBPMS RECQL RGS3 RHOBTB2 ROGDI RPRD1B RPS6KA1 RRM2 RSRC1 RUMY1 RUMY2 SACK1D SCGB3A1 SCP2 SELENBP1 SELENOW SFTA2 SFTPB SGF29 SGO1 SGO2 SHCBP1 SKA1 SKA3 SLC25A4 SLC38A2 SNX30 SPAG5 ST3GAL5 ST6GALNAC4 STXBP1 STXBP5 SULT1A1 SULT1A2 SUOX TAPT1 TCEA3 TCTA TMEM125 TMEM150A TMEM163 TMEM213 TMEM50B TMEM59 TMEM63B TMTC3 TNFSF13 TPX2 TRIP13 TTC19 TTK TUSC2 UBA6 UBTD1 UCK2 UNC13B VAMP8 VANGL1 WDHD1 WFDC2 YPEL3 YPEL5 ZBTB4 ZCWPW2 ZER1 ZMYND12 ZNF429 ZNF563 ZNF763 ZWILCH ZWINT

Column: 41598_2019_48243_MOESM3_ESM.xlsx-LUAD_AK4_PRECOG_meta_Z-scores-Symbol
Caption: while those negatively correlated with AK1 predict poor survival (Fig. 1d,e and Supplementary Table **S2**)  Table S2
Genes (512): ACAT2 ACTL6A ACTR3 ADGRD1 ADGRF5 ADM AGPS ALDOA ALYREF ANKIB1 AP2M1 AP2S1 AQP3 ARHGAP11A ARHGEF1 ARL6IP1 ARPC1A ARPC2 ASF1B ATAD2 ATG3 ATG5 ATL3 ATP13A3 ATP5F1C ATP5MC3 ATP5MF ATP5PB AURKA AURKB AVL9 B3GALNT1 B3GNT5 B3GNT8 BBS1 BCL10 BEND6 BICRAL BIRC5 BMAL2 BOLA3 BTBD9 BUB1 BUB1B BUB3 BUD31 CACNA2D2 CALU CASP3 CBX3 CCDC90B CCNA2 CCNB1 CCNB2 CCNE2 CCNQ CCT4 CCT5 CCT7 CD302 CD58 CDC20 CDC25A CDC25C CDC27 CDC45 CDC6 CDCA2 CDCA3 CDCA4 CDCA5 CDCA8 CDCP1 CDK1 CDK2 CDKN3 CENPA CENPH CENPI CENPK CENPM CENPN CENPQ CENPU CENPW CEP55 CGNL1 CHCHD3 CHEK1 CHMP2B CIRBP CISD2 CKAP2 CKAP2L CKS1B CKS2 CLDND1 CLIC1 CNIH1 CNNM3 COMMD2 COPS6 COPS8 COQ3 CORO1C COX7A2 COX7B CRY2 CSE1L CTDSP1 DAD1 DAPK2 DARS1 DBF4 DCBLD2 DCUN1D1 DCUN1D5 DDX47 DENR DEPDC1 DEPDC1B DERA DEXI DGUOK DIABLO DKC1 DLC1 DLGAP5 DNAJC9 DNTTIP1 DNTTIP2 DPH3 DPM1 DPY19L4 DR1 DSN1 DSTYK DTL DTYMK DUS4L DUSP11 DYNLL1 ECT2 EED EIF2S1 EIF5A2 ELOVL6 EMC9 EMG1 ENTREP1 EPAS1 ERCC6L ERO1A ESCO2 ESPL1 EXOSC3 EZH1 EZH2 FAM162A FANCI FBXO32 FBXO45 FBXO5 FBXW4 FEN1 FRAT1 FUCA2 FYCO1 G3BP1 GABPB1 GAPDH GART GBE1 GCLM GFM1 GINS1 GINS2 GINS3 GINS4 GLRX3 GMFB GMNN GMPS GNAI3 GOLT1B GPD1L GPI GPN1 GPR87 GTF2E1 GTF2H1 GTF3C3 GTSE1 H2AZ1 HAT1 HEBP2 HELLS HIF1A HJURP HMGB2 HMMR HPRT1 HSP90AA1 HSPA14 ICAM5 IFT140 IL6R ITGA9 ITGB1BP1 ITGB3BP JMJD7-PLA2G4B KANK2 KIF18A KIF1C KIF20A KIF2C KIF4A KPNA1 KPNA2 KPNA4 LDHA LIMD1 LMBR1 LMF1 LOX LRRC42 LSM3 LSM5 MAD2L1 MALL MAPK6 MAPKAPK5 MBD4 MCM10 MCM2 MCM4 MCM6 MCM7 MCUB MDH1 MEGF6 MELK METTL2A METTL5 MFN1 MIX23 MOB1A MORF4L2 MRPL11 MRPL13 MRPL15 MRPL3 MRPL42 MRPL44 MRPL47 MRPL51 MRPS10 MRPS12 MRPS22 MRPS23 MRPS30 MRPS7 MTERF1 MTFP1 MTHFD2 MTIF2 MXD4 NAPSA NCAPG NCAPG2 NCAPH NCK1 NDC1 NDC80 NDUFA9 NDUFB3 NDUFB4 NDUFB5 NDUFB6 NEDD4L NEIL3 NEK2 NEK8 NELFE NICN1 NISCH NIT2 NKX2-1 NMD3 NME1 NMI NOL11 NRAS NSUN3 NUDT2 NUF2 NUP205 NUP37 NUSAP1 NXF1 OIP5 OPA1 P4HA1 PAICS PAK2 PBK PBXIP1 PCLAF PCMT1 PCNA PDCD10 PDRG1 PERP PFKFB4 PFKP PFN2 PGK1 PGM2 PGM3 PIMREG PKM PLEK2 PLK1 PLK4 PLOD2 PLSCR1 PMAIP1 PNO1 PNP POLE2 POLE3 POLE4 POLQ POLR2H POP7 POT1 PPP4C PRC1 PRIM1 PRMT3 PRPF4 PRTFDC1 PSMA2 PSMA5 PSMB2 PSMC4 PSMC6 PSMD10 PSMD12 PSMD14 PSMD2 PSMD8 PSME2 PSRC1 PTPRE PTTG1 PWP1 PYGL RACGAP1 RAD18 RAD51 RAD51AP1 RAD54L RAN RANBP1 RARS1 RBPMS RECQL RFC2 RFC3 RFC4 RFC5 RFTN1 RGS20 RHOBTB2 RHOC RNASEH1 RNASEH2A RNF7 ROMO1 RPA3 RPE RPL39L RPP40 RPS6KA2 RRM1 RRM2 RUVBL1 S100A10 SACK1D SAP30 SEC22A SELENBP1 SFTPB SFXN1 SGO2 SHCBP1 SHE SHROOM4 SKA1 SKA3 SLBP SLC16A1 SLC25A13 SLC25A24 SLC2A1 SMG6 SNAPC1 SNRNP27 SNRPA1 SNRPB SNRPC SNRPD1 SNRPF SNRPG SNX7 SOST SPC25 SPDL1 SPP1 SRSF3 SRSF7 SSBP1 STAMBP STEAP1 STIL STOML2 STRAP SYNE1 TBCA TBP TCP1 TESMIN TFAM TFG TGFBI TIPIN TK1 TMEM106C TMEM125 TMEM14A TMEM171 TMEM185B TMEM38B TMEM63A TMPO TMPRSS2 TMX1 TNNT1 TNS1 TNS2 TOMM5 TOMM70 TOP2A TOPBP1 TPI1 TPRKB TPX2 TRAIP TRIAP1 TRIM59 TRIP13 TRMT10C TROAP TSC2 TSN TTK TUBA1B TUBA1C TUBA4A TXNDC11 TXNDC9 TXNRD1 TYMS UBA2 UBA6 UBE2C UBE2F UBE2T UBE2V2 UBTD1 UCHL3 UCK2 UMPS UNG USP54 UTP18 VAMP2 VMA12 VMA21 VRK1 VRK2 VTA1 WDR43 WDTC1 WWP2 XPC XPO1 YWHAE YWHAG YWHAQ YWHAZ ZBTB4 ZC3H15 ZC3H8 ZCRB1 ZDHHC1 ZNF267 ZNF444 ZPR1 ZWILCH ZWINT

Column: 41598_2019_48243_MOESM3_ESM.xlsx-LUAD_AK4_PRECOG_TCGA_z-score-Symbol
Caption: while those negatively correlated with AK1 predict poor survival (Fig. 1d,e and Supplementary Table **S2**)  Table S2
Genes (319): ACAT2 ACSS1 ADGRD1 ADGRF5 ADM AHSA1 AP2M1 AP3S1 AQP3 ARAP1 ARHGAP11A ASPH ATAD2 ATG12 ATL3 ATP5F1B AURKA AURKB B3GALNT1 B3GNT5 B3GNT8 BBS1 BCCIP BEND6 BICDL2 BIRC5 BMAL2 BRI3BP BTBD9 BUB1 BUB3 BZW1 C2CD2L CACNA2D2 CACYBP CAPZA1 CCDC90B CCL7 CCNA2 CCNB1 CCNB2 CCT4 CCT5 CCT8 CD302 CDC20 CDC25A CDC25C CDC27 CDCA2 CDCA3 CDCA4 CDCA5 CDCP1 CDK1 CDK2 CDKN3 CENPA CENPH CENPI CENPK CENPM CENPN CENPW CEP55 CGNL1 CHCHD3 CHEK1 CIP2A CIRBP CKAP2 CKAP2L CKS1B COPS8 CSE1L CYCS DAPK2 DCBLD2 DCUN1D1 DDX47 DENR DEPDC1 DEPDC1B DERA DLGAP5 DNAJC9 DPY19L4 DSCC1 DTL DTYMK DYNLL1 ECT2 EIF2S1 EIF2S2 EIF3M EIF5A2 EIF5AL1 ELOVL6 ENO1 ENTREP1 ERO1A ESCO2 ESPL1 ESRP2 FANCB FANCI FBXO17 FBXO30 FBXO5 FEN1 FRRS1 FUCA2 FYCO1 G3BP1 GAPDH GART GAS2L3 GBE1 GINS3 GMFB GMPS GNA14 GNAI3 GPAT3 GPD1L GPN1 GPR87 GRPEL1 GTSE1 H2AZ1 HBS1L HJURP HMMR HPRT1 HSPD1 IKBIP JMJD7-PLA2G4B KIF18A KIF20A KIF2C KIF4A KIF4B KPNA2 KPNA4 KREMEN2 LDB1 LDHA LOX LYAR MAD2L1 MALL MCM10 MCM4 MCM7 MCUB MED26 MELK METTL8 MRPL15 MTBP MTHFD1 MTIF2 NAPSA NBN NCAPG NCAPG2 NCAPH NDC80 NEDD4L NEIL1 NEIL3 NEK2 NISCH NKX2-1 NMD3 NMI NRAS NUAK2 NUDCD1 NUF2 NUMA1 NUP37 NUSAP1 OIP5 OTUD6B PA2G4 PAICS PAK2 PARM1 PBK PBXIP1 PDCD2 PDSS1 PERP PFKP PFN2 PGAM1 PGAM4 PGM2 PIMREG PIP4P2 PLEK2 PLK1 PLK4 PLOD2 PLSCR1 PNP POLE2 POLQ POLR3G POPDC3 PPID PRC1 PRIM1 PRR11 PRTFDC1 PSMD2 PSRC1 PTDSS1 PTGES3 PTPRE PTTG1 PWP1 PYGL RAB32 RACGAP1 RAD51AP1 RAD54B RALB RAN RANBP1 RBBP7 RBPMS RECQL RGS20 RHOBTB2 RHOC RIPK2 RIPPLY2 RPF2 RPP30 RPS6KA2 RRM2 RSRC1 RUMY2 RUVBL1 S100A10 SACK1B SACK1D SELENBP1 SERBP1 SFTPB SFXN1 SGO1 SGO2 SHCBP1 SHE SKA1 SKA3 SLBP SLC16A1 SLC2A1 SLC38A10 SMNDC1 SMS SNRPA1 SNRPF SNX7 SPC25 SRSF9 SSBP1 STRAP TBCA TCP1 TDG TESMIN TFAM TGFBI TK1 TMEM125 TMEM63A TMPO TMPRSS2 TMX1 TPI1 TPX2 TRIM59 TRIP13 TROAP TSC22D2 TTK TUBA1B TUBA1C TUBA4A TXNDC11 TYMS UBA6 UBE2C UBE2S UBE2V2 UBTD1 UCK2 UNG USP1 VDAC1 VDAC3 VTA1 WDR43 WDTC1 WSB2 WTAP YPEL3 YWHAE YWHAZ ZBTB4 ZC3H7A ZNF488 ZWILCH ZWINT

Column: 41598_2019_48243_MOESM2_ESM.xls-coexpression_AK1_mRNA_expressio-Gene_Symbol
Caption: (LUAD) dataset and identified unique signatures for each AK (Fig. 1a and Supplementary Table **S1**)  Table S1
Genes (831): ABCA3 ABCC6 ABHD14A ABHD14B ACAA1 ACADL ACADS ACADSB ACAT1 ACBD4 ACOT1 ACOXL ACSM3 ACTN1 ACTR2 ACYP2 ADAM10 ADAM17 ADGRD1 ADGRF5 ADHFE1 ADNP ADPRM AGO2 AGPAT2 AGPS AGR3 AK2 ALAD ALDH2 ALDH3B1 ALDH5A1 ALKAL2 ALOX15B ANAPC1 ANAPC16 ANKRD29 ANTKMT AP3S2 APLP2 AQP4 AREL1 ARHGAP11A ARHGAP11B ARHGEF2 ARL5B ARRDC3 ARV1 ASAP1 ASCC3 ASPM ATAD3C ATAD5 ATP13A3 ATP5IF1 ATP6V0E1 AUNIP AVL9 AZU1 B3GNT8 B9D2 BAIAP2 BARD1 BCKDHA BCL2L11 BDH2 BFAR BICD1 BLM BLTP3B BLVRA BOK BRCA1 BRCA2 BRIP1 BTBD9 BTD BTG2 BTG3 BUB1 BUB1B CACFD1 CACNA2D2 CAD CALCOCO1 CALU CAMKK2 CAMLG CAPN12 CAPN3 CAT CBLB CBR1 CCDC12 CCDC152 CCDC159 CCDC69 CCDC71 CCNA2 CCND3 CCNG1 CD302 CD63 CD74 CD81 CDC25A CDC27 CDC45 CDC6 CDCA2 CDCA5 CDCA8 CDK2 CDK9 CDKL2 CDV3 CEACAM8 CEBPA CENPA CENPE CENPF CENPI CENPO CEP112 CEP128 CEP135 CEP55 CERS6 CETN3 CFAP221 CGAS CGNL1 CHADL CHAF1A CHEK1 CHIA CHMP6 CHSY1 CIP2A CIRBP CISH CKAP2L CKAP4 CKAP5 CKMT2 CLEC4F CLIC3 CLSPN CLTRN CNOT8 CNOT9 CNTROB COA3 COQ4 COQ6 COX14 COX7C CPA3 CPB2 CPT2 CRB3 CRY2 CRYZ CSNK2A3 CSTF2 CTNNBIP1 CTSH CUL4B CUTA CYB5A CYB5D2 CYB5R1 CYBRD1 CYP4B1 CYS1 DALRD3 DAPK2 DBP DCAF17 DCAF8 DCXR DDIAS DELE1 DENR DEPDC1 DHRS1 DHRS12 DHRS3 DHRS7B DHX33 DHX36 DHX37 DHX57 DIP2B DLC1 DLGAP5 DMKN DNAJB11 DNAJC10 DNAJC13 DNAJC30 DNAJC4 DNMT1 DOCK7 DOK4 DPM2 DPP7 DRAM1 DSCC1 DTL DUOX1 DUOXA1 DUSP22 E2F8 EBPL ECH1 ECHDC2 ECHDC3 ECT2 EDF1 EFCC1 EFTUD2 EGFL7 EHBP1 EIF2D EIF4EBP3 ELOB EMC3 EMCN EME1 EMP2 ENDOG ENDOV ENG ENTPD3 ENTPD7 EPDR1 EPHX1 EPHX2 ERCC6L ESAM ESCO2 ESF1 ESPL1 ESYT3 EXO1 EZH2 FAAH FABP3 FAH FAM168A FAM184A FAM199X FAM219B FANCB FANCI FAU FBP1 FBXL15 FBXO45 FBXO5 FBXW4 FCGRT FCHO2 FEN1 FNDC3B FOLR1 FOXA2 FOXM1 FPGS FXYD1 GABARAP GALNT11 GANC GATA1 GCHFR GCN1 GDE1 GEN1 GGT6 GGTLC1 GGTLC2 GHDC GIN1 GLOD5 GLS2 GMPR GMPS GNA13 GNMT GNPTG GPD1L GPR108 GPR160 GPR39 GPRC5C GPX4 GSAP GSK3B GSTA4 GSTT1 GTF3C3 GTSE1 GUCY2D HADH HAGH HASPIN HAUS4 HAUS6 HDAC11 HELLS HEMK1 HEMK2 HIGD1B HIGD2A HJURP HLA-DMA HLA-DPB1 HLF HMGCL HMGN3 HNF1B HNMT HNRNPR HOPX HOXD1 HSD17B11 HSD17B4 HSD17B6 HSD17B8 HSDL2 HYI ICAM5 IDNK IFT57 IFT80 IGFBP6 IGIP IL11RA IL17RE INCA1 INCENP INPP5K IRX3 ISCU IVD JMJD8 KCTD3 KGD4 KIAA0586 KIF11 KIF14 KIF15 KIF18B KIF20B KIF23 KIF2A KIF2C KIF3B KIF4A KIF4B KIFC1 KLF15 KLHDC1 KLHDC2 KLHDC8B KLHDC9 KNL1 KNTC1 KPNA2 KPNB1 KRT27 LBR LEO1 LETMD1 LMF1 LMNB1 LMNB2 LMO3 LRP2BP LRP3 LRRC52 LRRK2 LTA4H LTC4S LYRM1 LYRM9 MALL MAOA MAP3K15 MAP3K2 MAPK10 MAPK6 MAPKAPK3 MARCKS MASTL MBIP MCEE MCEMP1 MCM10 MCM2 MCM4 MCM6 MCM8 MED11 MED7 MEGF9 MELK METTL25B MFN1 MFSD2A MGLL MIB1 MID1IP1 MKI67 MMAB MMP28 MMS22L MOAP1 MOCS2 MON1A MPC1 MPG MPHOSPH9 MRPL14 MRPL23 MRPL54 MRPS25 MS4A15 MSANTD1 MSH6 MSRA MSRB2 MTA2 MTARC1 MTARC2 MTBP MTFR1L MTFR2 MTRR MTURN MUC1 MVP MYBPHL NAA15 NAA25 NAA38 NAA50 NAPA NAPSA NCAPD2 NCAPD3 NCAPG NCAPG2 NCAPH NCBP1 NCOA3 NDC80 NDFIP1 NDUFA13 NDUFA2 NDUFAF1 NDUFAF3 NDUFB10 NDUFV3 NEDD1 NEK2 NENF NFXL1 NICN1 NINJ1 NINJ2 NKIRAS1 NKX2-1 NME3 NOCT NOD1 NOP53 NOSTRIN NPC2 NPRL2 NR1H2 NRBP1 NRN1L NSA2 NT5C1A NUBP1 NUDT12 NUDT13 NUDT16 NUDT16L1 NUDT7 NUP205 NUP62 NUSAP1 OIT3 OMA1 OPA1 OR51F1 ORC1 OVGP1 PAK2 PARM1 PATL1 PAWR PCBD1 PCBD2 PDE4C PEBP1 PEBP4 PEF1 PEX11G PFDN1 PGM3 PHACTR1 PHPT1 PHYHD1 PHYKPL PIGP PIGQ PIK3CA PINK1 PIP5KL1 PITHD1 PLA2G10 PLA2G12B PLA2G1B PLA2G4F PLAAT4 PLAC9 PLD3 PLIN5 PLK1 PLK4 PLLP PMF1 PMM1 PMVK POFUT1 POLQ POLR1A POLR2C POLR2L POLR3GL PON3 POP1 PPA2 PPAT PPP1R7 PPP2R5A PPP4R2 PPT2 PRC1 PRDM4 PRDX5 PRKAB1 PRKDC PRMT2 PRPF40A PRR11 PRR15L PSMD11 PSME4 PTPMT1 PTPN11 PTRH1 PUS10 PUS7L PXMP4 PYCR2 QSER1 R3HDM1 RAB17 RAB25 RAB35 RAB4B RACGAP1 RACK1 RAD51 RAD51AP1 RAD54B RAD54L RALGAPB RALGPS2 RAP1GAP RASSF7 RBL1 RBM28 RBPMS RCAN2 RECQL REEP5 REPS2 RFTN1 RFWD3 RGS3 RHOBTB2 RIF1 RILP RMDN2 RMND5B RNASE1 RNF5 RNH1 ROGDI RPL10A RPL11 RPL12 RPL14 RPL15 RPL23 RPL24 RPL28 RPL29 RPL3 RPL34 RPL7A RPLP2 RPRD1B RPS4X RPS6KA1 RPS9 RRM1 RRM2 RS1 RSRC1 RUMY1 RUMY2 RUMY4 S100A13 SACK1D SACM1L SAMD8 SART3 SASS6 SAT2 SBNO1 SCGB3A1 SCGB3A2 SCLT1 SCP2 SCRN2 SCTR SDC4 SDCCAG8 SELENBP1 SELENOI SELENOW SENP1 SERPINB6 SFTA2 SFTPA1 SFTPA2 SFTPB SFTPC SFTPD SGF29 SGO1 SGO2 SH3BGR SH3PXD2B SHCBP1 SHROOM4 SIAE SIL1 SIRT3 SKA1 SKA3 SKIL SLC22A3 SLC25A38 SLC25A4 SLC26A9 SLC27A3 SLC35A4 SLC38A2 SLC38A7 SLC39A8 SLC67A2 SLFNL1 SLPI SMARCD3 SMC6 SMDT1 SMIM1 SMIM11 SMIM13 SNX1 SNX25 SNX30 SOD3 SOS1 SPAG5 SPAG7 SPATA24 SPATA6L SPSB2 SRA1 SSRP1 ST3GAL5 ST6GALNAC4 ST6GALNAC6 STAG1 STEAP2 STIL STN1 STRN STUB1 STXBP1 STXBP5 SULT1A1 SULT1A2 SUOX SURF1 SUSD2 SUZ12 SYF2 SYNC SYNJ2 TAOK1 TAPT1 TARS1 TBC1D31 TCAIM TCEA3 TCTA TEF TET3 TEX264 TGFBRAP1 THG1L TICRR TIMELESS TLK1 TMEM115 TMEM125 TMEM129 TMEM150A TMEM163 TMEM213 TMEM219 TMEM222 TMEM243 TMEM37 TMEM41B TMEM42 TMEM50B TMEM59 TMEM63B TMEM87A TMEM9 TMEM91 TMEM9B TMTC3 TNFSF12 TNFSF12-TNFSF13 TNFSF13 TNNI3K TNPO3 TNS2 TOMM7 TOP2A TOPBP1 TOR2A TPSAB1 TPT1 TPX2 TRAM2 TRAPPC1 TRIP12 TRIP13 TRUB2 TSPAN4 TSTD1 TTC19 TTF2 TTI1 TTK TTL TUBB TUSC2 TXNDC17 UBA6 UBTD1 UBXN7 UCK2 UHRF1 UNC13B UQCC5 UQCR10 URB2 USP14 USP42 VAMP2 VAMP8 VANGL1 VCF2 VEPH1 VMA22 VRK2 WBP2 WDHD1 WDR76 WDR83OS WFDC2 XPA XRCC2 YBEY YEATS2 YES1 YPEL3 YPEL5 YWHAG ZBTB4 ZCWPW2 ZDHHC16 ZER1 ZFAND2B ZFP2 ZMAT5 ZMYND12 ZNF385B ZNF429 ZNF532 ZNF563 ZNF763 ZNF81 ZSWIM7 ZW10 ZWILCH ZWINT
